Paper: PMC11484717
Source: Rummagene, which extracts columns of genes from supplementary tables. Genes are given as human symbols even where the study used another organism, and not in the table's order.

Column: tlcr-13-09-2212-supplementary.pdf-0-TP53
Genes (6): AKT1, CDKN2A, MAP2K1, PIK3CA, PTEN, TERT
